Paper: PMC3845609
Gene lists read by software from the paper's tables and supplementary files (Rummagene). Names were converted to human gene symbols, whatever the organism studied; row order is not kept.

Column: cjc-32-02-091.nxml--Protein
Caption: an r value greater than 0.35 were present in the 15 proteins mentioned previously (**Table 3**)  Proteins with an unusually large r value within F(K) and some of the experimental confirmed PPIs by retrieving the BioGRID and Pubmed databasesCACNA2D2EGFRCDKN2AEGF*FRAP1PARK2FAS*PTENSMARCA2EGFMGMTTUBBWNT7A
Genes (15): CACNA2D2 CCND1 CDH1 CDKN2A CXCL12 EGF EGFR FAS MGMT MTOR PRKN PTEN SMARCA2 TUBB WNT7A

Column: cjc-32-02-091.nxml--Protein_of_F_K
Genes (11): CACNA2D2 CDKN2A EGF EGFR MGMT MTOR PRKN PTEN SMARCA2 TUBB WNT7A
